Paper: PMC3815604
Source: Rummagene, which extracts columns of genes from supplementary tables. Genes are given as human symbols even where the study used another organism, and not in the table's order.

Column: v1.xml-Table_3-Unnamed_0
Genes (11): CSRP3 LDB3 MYBPC3 MYH6 MYH7 SCN5A TCAP TNNC1 TNNI3 TNNT2 TPM1

Column: v1.xml-Table_4-Gene
Genes (5): LMNA MYBPC3 TNNC1 TNNI3 TNNT2
